Paper: PMC10913382
Source: Rummagene, which extracts columns of genes from supplementary tables. Genes are given as human symbols even where the study used another organism, and not in the table's order.

Column: spectrum.02369-23-s0001.pdf-1-Unnamed_0
Genes (26): CXCL8 MUC20 MUC7 MUC16 IL10 MUC5B CLDN1 CDH1 HPRT1 MUC12 MUC15 OCLN MUC17 MUC13 MUC3A MUC2 GAPDH MUC1 MUC4 MUC8 MUC6 CLDN8 IL1RN MUC5AC IL6 ACTB

Column: spectrum.02369-23-s0001.pdf-2-Mucin
Genes (15): MUC12 MUC16 MUC4 MUC5AC MUC8 MUC7 MUC2 MUC17 MUC5B MUC1 MUC3A MUC20 MUC13 MUC15 MUC6
